Paper: PMC11262230
Gene lists read by software from the paper's tables and supplementary files (Rummagene). Names were converted to human gene symbols, whatever the organism studied; row order is not kept.

Column: KAUP_A_2334111_SM0714.xlsx-table_S1-Table_S1_TFEB-target_genes_analyzed
Genes (117): HEXA, ACOX1, GALNS, NFS1, MAVS, ALDH2, MANBA, MDH2, NUDT19, OXCT1, CS, SCARB2, PNKD, ECSIT, ADSL, NEU4, PPT1, GLB1, ISCA1, SUCLG2, SCPEP1, DNAJC11, CTSA, CTNS, SEPTIN4, CD68, ARSA, GLA, ADHFE1, NPC2, MPO, CTSB, PLA2G15, NAGA, TFEB, MCOLN1, UNG, IDE, SLC35F6, CPVL, GBA1, MRPL15, IDUA, TFAM, CTSD, PPIF, PRLR, NPC1, SMPD1, DHRS4, NOS1, SHMT1, AK3, PIP4P1, CTSC, ABCB9, ARSG, BDH1, ABCB8, SUPV3L1, CD63, PLBD2, IMMT, PARL, ACO2, MAN2B1, GABARAP, CPT1B, PDK2, CLCN7, CLN3, IDH2, NRF1, LIPA, GABPA, UQCRC1, RNASET2, MFSD8, TPP1, COX15, GPD2, RHOT2, SGSH, CTSF, SLC2A1, NDUFV1, ATP6V0C, CTSL, PXMP2, ABCA2, SLC25A15, CLN5, GCDH, ARSB, SLC17A5, IVD, LAMP1, DHX30, HYAL2, IFI30, PRDX6, SLC36A1, GGH, GPD1, ATP5F1A, ARAF, NAGLU, NEU1, PSAP, ASAH1, LAPTM4A, MYL10, SDHB, GALC, ECHS1, ACP5, SLC2A4

Column: KAUP_A_2334111_SM0714.xlsx-table_S2-Unnamed_1
Genes (11): MLX, TFEB, MITF, TFEC, MLXIPL, USF2, BHLHE41, TFE3, BHLHE40, USF1, ARNT2
